Paper: PMC6954528
Gene lists read by software from the paper's tables and supplementary files (Rummagene). Names were converted to human gene symbols, whatever the organism studied; row order is not kept.

Column: 12931_2019_Article_1257.nxml--Gene
Caption: diseases were not asthma. The detailed information of these drugs was provided in Table **1**  Detailed information of the new asthma-targeted drugsPRKCEJAK2GPRC5ASTK17BKITCPT1APLA2G4AKCNJ8
Genes (8): CPT1A GPRC5A JAK2 KCNJ8 KIT PLA2G4A PRKCE STK17B
